Paper: PMC8062415
Source: Rummagene, which extracts columns of genes from supplementary tables. Genes are given as human symbols even where the study used another organism, and not in the table's order.

Column: main.nxml--Genes
Caption: highest degrees in MCF7 cell lines gene expression data set DEGs are selected in **Table 3**  Top 15 core genes of PIP network of DEGs of with MCF7 cell line of breast cancerRPL7L1NIFKLYNMRPS5MRPL1IRS1METCASP8HCKTNKSCRKLXIAPUTP15PNO1UBC
Genes (15): UBC XIAP HCK RPL7L1 PNO1 MRPS5 CRKL NIFK TNKS IRS1 UTP15 MRPL1 MET LYN CASP8
